Gene lists read by software from the paper's tables and supplementary files (Rummagene). Names were converted to human gene symbols, whatever the organism studied; row order is not kept.

Genes (248): GPR34 ANO10 CEBPD HMGN3 PLAC8 RIN2 TMEM176A GLUL CMYA5 H2AC20 IGSF6 FCAR PLA2G15 RGL1 IFNGR2 CREM ATF3 CX3CR1 ADAM28 IFI44 IFI44L OTUD1 CD74 DLST SALL1 BHLHE41 IL10RA DNAJB4 RNF122 ADORA3 ZFP36L1 ATP6V0A1 ATF4 C1QB HS3ST4 SNX5 RPS2 IDH1 ACAA2 TLR2 PAPPA MARCKS SKIL CDH20 DDIT3 PXDC1 FTH1 TMEM150C RGS10 H1-3 AIM2 DRAM2 SLC39A10 C3 CIRBP MAP4K4 IER2 CREG1 CCL4L1 RBPMS CLK1 SUSD4 TMX4 GNA13 TLR4 KDM6B NFKBIA KLF6 PEAK1 IL18 GADD45B JUNB SP110 HERC5 GAS7 C1QC RGS2 BRI3 SQSTM1 ASTN2 PRCP DDIT4 RASL10A IFI27 TLR1 HS3ST1 MYADM CLEC4A PLA2G4A GUCY1A1 KLF2 DDX3X DST RASGEF1B CD5L JDP2 SCIN OTULINL XBP1 TCF4 CIMAP1B CD81 SAT1 MLF1 NCF4 SIGLEC14 LAMP2 NR4A1 CCNG2 SLC25A29 MCL1 OSM CTTNBP2 CASP7 TM6SF1 TAMALIN EPSTI1 LPAR5 WIPI1 FAM53C TNFSF13 CNDP2 TSPAN7 CD300A SLC11A2 CCL5 TAL1 FAM89A GRHL1 CCK SRSF5 MX1 FTL WFS1 ERV3-1 PARD3 RPL35 C1QTNF3 EIF1 PLEKHO1 LRMDA IFI6 CTSL KLF4 HPS5 SARAF SPRY1 ADORA2B TIPE3 RGS1 FCGR1A MX2 MTHFD2 CITED2 CD163 USP22 PMAIP1 BCL6 MPC2 TNF PDK4 ACTB ZFP36 CSRNP2 MYC SLC2A5 SOX4 IFNGR1 JAM3 JUN EGR3 FDX1 IRF9 RBMS3 RUBCNL TSC22D3 APOE CD83 ST3GAL6 LGMN CPOX SSPN GK CSF1R ERF SOCS6 SERPINF1 DDT CTSC HAVCR2 RHOB ASAH1 TMEM158 FGD2 GALNS BST2 SHTN1 TNFAIP3 CTSZ SWAP70 SRGN EIF2AK2 TSPAN3 DUSP1 ATP5MC2 JUND BTG2 MXD4 OGFRL1 KCTD12 CARD16 MAP3K8 H3C15 SMAP2 H2AJ ARRDC3 FOS C1QA PIK3IP1 CCL3 PLEKHH2 MS4A7 MEF2C PLEK CHCHD10 KBTBD8 ERICH1 IGF1 TGFBR2 C9orf72 ABCA1 TFEC CD37 NR4A2 AIG1 GASK1B HSBP1 ARF4 RPL26 GAS6 CTSF TMEM176B CALCRL RPL7 C3AR1 RASA4B OLR1 TRIM38
Column: ppat.1012168.s006.xlsx-Cluster_7-gene

Genes (542): PTMA RPLP1 SOD2 APOC1 IQGAP2 NUS1 TXNRD1 NUPR1 ETS2 ATP2B1 RPS7 CUX1 RNF13 RPS4Y1 RPL21 DMXL2 FNBP1 PILRA RAB7A PSAP ALCAM PID1 CERS6 ARHGAP6 PLXND1 RPS13 ZNF516 RPL3 ARID5B RPS21 RPS8 DYNC2H1 CDKN1A OTUD1 ST3GAL5 FOXN2 XYLT1 ARF5 ABCC1 CYTH1 PLEK MT2A SIK3 TRAPPC5 BCL2L11 LY75 ATP6V0A1 OXSR1 STX11 JAK2 FXYD5 RPL36 LDB2 RPL30 PAPSS2 IQSEC1 BTF3 NOP53 SCARB2 AHNAK DENND5A EPS8 SLC40A1 RIN3 ATP6V1A RPL15 PSTPIP2 EMP3 GPX1 PSMB9 AKAP13 YWHAB HACD4 GAPDH PSD3 NSA2 FGL2 BLVRB S100A11 ARHGEF10L RPL23A LRRFIP1 CD163 RBPJ SIGLEC1 EEF1D PTP4A2 PPM1H GPR155 TIMP1 RPL17 NAP1L1 ATP1B3 UQCRH CCDC6 CPM OAZ1 OSBPL8 DBI RIPK2 FAR1 EEF2 TUT7 ZNF704 PRDM1 RPL28 GNG10 DISC1 GPR65 ZFP36 COLEC12 PHF21A ULK2 NAMPT SH3BGRL3 PIK3CB TPK1 FGR DUSP6 NAIP STXBP6 AGO2 PTPN1 RPS19 ANTXR2 RPL38 TRPS1 CCSER1 RPL7 CD83 CFP RPS26 CADM1 AP1S2 CIITA CYBRD1 CPQ ATP13A3 CDK14 STK24 LCP1 RACK1 ASAH1 RPL27A FAU BAZ1A IL1B PRKACB RPS23 SEC61B PADI2 FIS1 ARHGAP10 S100A10 CARMIL1 LYZ PYCARD ITPR1 RPS4X RPS28 RTN1 WDFY4 LDHA MITF GRN MARCHF1 S100A6 ARHGAP26 CST3 RPL24 ANXA5 LIMA1 NCOA3 TACC1 CERT1 FOS HIP1 STARD13 BCL2A1 MRC1 CLEC2B CSTB ACSL1 WWP1 ADAM17 HINT1 EEF1B2 RPL13 RFTN1 DOCK5 RPS16 ITSN1 COXFA4 UQCR11 TPM3 ABCA1 TPT1 IL10RA PDE4B STAT1 FCER1G NFKB1 GLIPR2 IFI30 EIF3H CFL1 PTPRE GABARAP MYO9A TPST1 RPL8 NCF1 RAB11FIP1 RILPL2 CALM1 PLAUR OLR1 COMMD6 IL10RB RGL1 CPPED1 RBM3 RPS17 BANK1 RPLP0 AKIRIN2 CHST15 CD55 TSPO AIF1 STAB1 TAOK3 CTSS CAPG OSBPL9 LPP PPP1CB RPLP2 ACSL4 GARNL3 PPM1E ATP6V0C BCL6 TPM4 CPVL BAZ2B NIBAN1 TGFBI RPL41 ATP9B NMD3 F13A1 MOB3B APRT HPCAL1 EFHD2 ZEB2 GSTP1 EIF3K RPL22 NFKBIA SND1 KLF7 NME2 ALDOA GSAP RPL19 RPS18 JARID2 STING1 RPS14 TBC1D8 METRNL TMCC1 SNX6 KCNAB2 AGTPBP1 MYO5A MYL6 MGST3 APAF1 PEAK1 ATXN1 TNFSF13B EIF3F PAM ARL8B MDFIC TCOF1 EAF2 RPS15 NDEL1 CTSA FCGR2B USP36 KIF1B RREB1 LIMS1 IFI6 COTL1 CCDC88A BZW2 NFKBIZ RPL9 NPC2 RPS9 ALDH1A1 AHR RPL5 PLEKHB2 RPL11 SAMHD1 SNX24 FCHO2 UBA52 RNF149 LDLRAD3 TXN LRRK2 SPAG9 ANO6 PDLIM5 HNMT SRGAP3 RPL27 NFE2L2 MYOF CD68 TYROBP EIF3L CSGALNACT2 PECAM1 SDC2 SERPINB1 JAML FN1 CREB5 ABCA6 NRP1 NACA PPP1R15A TP53BP2 IFNAR2 CD14 RPL18 SERF2 ZFYVE16 RPSA DHRS3 LYVE1 RPS3 RPS24 REL RPL7A BTG1 ATP5MC2 PARD3 RPS2 FOXP1 SAMD9L PLXNC1 USP32 PSTPIP1 PSMB8 LSP1 RPS11 RNASE6 CTNNA1 RPL4 ANXA1 DTNB S100A4 RUFY3 EEF1G KLF4 VIM IFI27 MPEG1 TXNIP ARL5B MAP3K1 RPL13A PPM1L EEF1A1 DPYD SESTD1 IPMK CYBB RPL22L1 OSCAR ZDHHC14 PLBD1 RPL26 ATF3 DIAPH1 RPS10 COX4I1 YBX1 UBE2D3 MSR1 TNFRSF11A CLTC RPL14 PSMB10 CD84 SLC11A2 PFDN5 TAGLN2 EMB WARS1 IDO1 ASAP1 CLASP2 PSME2 SDCBP GRK3 CAST AP2S1 RETN LPGAT1 ETV6 INSR FCGR2A GNAQ EIF3E ELL2 CD44 SIPA1L1 RPL10A CHN2 VMP1 VCAN SNX9 RAB32 TLR2 TKT LGALS3 RPS20 ADGRE5 VSIG4 GSN RAPH1 TNFAIP3 FNDC3B BHLHE40 ARPC1B GPHN SQSTM1 FABP5 BCAT1 RPL34 TSPAN33 RAB8B IL15 DENND1B NOTCH2 BLVRA ACTG1 NLRP1 GAS7 TANK DENND4A CAMP TMEM170B CD163L1 SOAT1 RPS12 HNRNPU CD74 CARD16 KYNU PKIB RPL10 BST2 RPL23 NCAM1 PLCB1 RBM47 GNS PTGER4 FTL SH3BP5 ANXA2 KLF10 RPL12 SELENOP SERP1 RUNX1 MX1 ARHGAP24 RPL6 PHACTR1 DENND1A LYN PTPN2 KIF13A RPS5 HIF1A ATP5PO FOXO3 MAPK14 RAB31 FNIP2 TBL1X SLC11A1 TET2 CLEC7A MEGF9 B2M ITGA6 EPB41L3 MAFB DAPK1 PRKN RPS15A LITAF GPR141 AGTRAP MOB1B RASGEF1B HIPK2 TBC1D9 EVI5 FCRL5 EMILIN2 PSME1 ARHGAP18 TALDO1 KCTD12 NIN CYP27A1 DAB2 YBX3 GPR183 PABPC1 FTH1 IQGAP1 RPL32 NAV1 RALA TMSB10 SIGLEC11
Column: ppat.1012168.s006.xlsx-Cluster_8-gene

Genes (1332): LSP1 CD8A PRDM1 ARHGDIA STAT4 BRI3BP POC1A SMARCC1 TGFBR3 SNRPE SEPTIN7 SLC2A3 PTPA FAF1 YPEL1 PTMS HEG1 DNAJC8 CKAP2 KIF2C RAD51B PSME2 CD3D SAP30 HAT1 PPP1CA KIF18B PBX3 UFC1 ESCO2 PSMA6 H2AJ NASP PSMB6 RDM1 NUDC ISY1 RUNX1 MCMBP CENPX TRPS1 FBXO33 RPL35A CMC1 HIP1 TOMM7 FAM111A WWOX ARHGAP11A OSBPL8 TUBA1A ORC6 APOBEC3D CST7 CEMIP2 ATP5MG ANKRD9 MKI67 CENPU WDR83OS GTF2H5 SKA2 ATL3 URI1 COX4I1 ARPC5L CDCA2 CCND2 ID2 PDLIM2 TC2N SRSF2 RUNX3 RIPOR2 FAU ROMO1 GLRX3 S100A10 RBPMS LBH KIF18A RPL41 RPL4 RHOF COX6B1 XPO1 NFATC2IP RPA2 MRPL34 CCT8 UQCRH DNAJC1 RPS25 MPHOSPH9 MASTL SPAG5 PDS5B NDUFC2 SHCBP1 ANP32E STK39 NUDT21 RPS16 RPL36AL CENPW CEP164 PLEKHG3 RABGAP1L PSMG2 CCNF CTCF MRPS14 ARPP19 NUCLEOLIN CEP43 TMSB15B POLR3K ATP2A3 RPS26 SMIM7 LCLAT1 ENY2 CFAP299 RALGDS PPP2R5C NDUFS6 LIN52 RPS24 STMN1 CEP57 TMEM97 KIF5B MRPL52 AKT1 GEN1 BCAP29 NDUFA1 ISCA1 ANLN LSM8 TXN STX2 APOL5 BATF TMEM50A TALDO1 OLA1 RAP1GAP2 REXO2 CD300LG NUSAP1 GMDS SNRPD1 KIF15 SPN WDHD1 DTYMK MCM3 NDE1 CPD NCAPH2 EIF4A3 DGKZ ERI2 SLFN12L CBX5 SAC3D1 MRPL47 PCBD2 SLC38A1 HIVEP1 BUB3 NUP50 EIF4G2 PPP4C CENPQ BACH2 SRP14 NHERF1 HSD17B10 RPL10 IKZF2 RBM3 TXNL4A RNASEH2C TMEM109 RPL36 MBNL3 ATP5PF NDUFB9 RBBP4 LCK JTB SMS BUB1 TMEM14A BRCA1 RRM2 BAZ1B PSMA7 RBBP8 CD48 GNAI3 OIP5 CIP2A KLHL2 SEC11C CNTRL TOPBP1 RORA TUBA4A STK17A SH3BGRL3 NEMP1 UBE2L6 YBX1 DYNLL2 TRAPPC1 SELENOW TSPAN2 CERKL RANGRF RPS19 EEF1B2 CRIP1 RPL3 DEK ARPC2 CTSW MRPL22 ISG15 ATG12 TUBGCP3 SMC3 NT5C3A HNRNPA0 ATP2B4 ZNF367 PCBP1 IFT88 SMARCE1 TRIM37 EZH2 CCNB2 NMI ZRANB3 NCAPD3 TPX2 COPE SIVA1 CASP8AP2 HNRNPAB APMAP ATR ANP32B STAG1 DDX39A SRP9 B2M NUP88 CENPF PYHIN1 TYMS DIAPH1 TTF2 FBXO5 TESC DCPS RPSA NELFE UQCRQ RAD51 SLAMF6 TK1 ATP5F1E DCTN3 DIABLO SNF8 PARP1 RRM1 NDUFA12 ANXA6 HP1BP3 AP1S1 PSMA3 HMMR SLBP SNRPD2 PTTG1 SERPINB9 ERH DYNLRB1 LSM7 SNRPD3 STK26 ATP5MC2 ARHGAP33 SLC2A4RG GPR132 SANBR SLCO3A1 SRPK2 SELENOT FANCC RPS8 DHPS KRAS TERF1 TPT1 PPP1R18 HPRT1 SHISA5 CLIC4 GZMB MICOS10 SKA3 HMGB3 PA2G4 MLLT3 ILF2 LCP1 MAP2K2 ITK PTMA IKZF3 RPS4Y2 DYNC2I2 RPL37A CDK1 FYN BRCA2 OAZ1 PPP3CC MTBP GINS1 RPS27L DLGAP5 SNRNP200 UBE2D2 LRRC8C IFI16 EME1 SLC25A3 ATP5F1A DDOST ANXA1 AGPAT4 RFX2 RRAS2 RGS3 CCDC88A PSMD4 INCENP SNRPF RBIS TAF15 HEBP2 TACC3 RAD50 NCAPD2 CCT2 RASA2 NDUFB2 ST3GAL3 HIVEP2 EEF1G CDCA4 LBR ATP5ME TMPO PSMB4 RWDD1 IL12RB2 PRKCH PRF1 GMPS SEPTIN11 GPR141 MMS22L FGFBP2 CD6 BIRC5 TUFM PCNA PLK4 CHD3 RAN HMGN1 ICAM3 EIF3H AHNAK GRAP2 CORO1A TCEA1 EXOSC8 CSE1L HSP90AA1 RPS17 GINS2 DIAPH3 CASP3 MRNIP NOP10 CHEK1 NAA38 IFI27 RTKN2 DYNLL1 RABL6 MYL12B IFI27L2 NDUFB1 MTHFD1 FAM184A SERF2 KLF13 RIF1 TIGIT MRPS12 SLX4IP DENND1B SEC61B RPL35 APOBEC3H UBE2N RAP1B UBASH3A PPDPF MAST2 PSMB7 ESYT2 NDUFA13 LCORL CCT5 FXYD5 GTF3C6 PSMD14 NME2 NDUFB4 CDK17 SEM1 LIN9 CENPI CEP70 SPINK2 GNG5 SCLT1 TMEM230 CD47 AP2S1 SNTB2 ATP5F1D CD38 EEF1D GNG2 WDR62 WDR76 DUT ARHGAP19 POLA1 RPL23A DPM2 GPSM2 BTG3 PRDX6 G2E3 AURKA CENPC SS18L2 TRIR PHF19 ENO1 TBC1D10C CARHSP1 LSM6 TTLL5 SLF2 LSM5 OST4 BHLHE40 INTS7 CIB1 CD69 HMGN2 AURKAIP1 RPL22 RNF144A COX20 BZW1 PBK RPS23 GZMA MIS18BP1 RFC3 RPL6 KNL1 NUF2 NDC80 ZC3HAV1 RFC4 RBBP7 IMMP1L COX16 RANGAP1 PTGES3 CDC25C TUBB HINT1 HNRNPD RPL28 H1-10 KIF11 SLFN5 ARL6IP1 EIF4EBP1 PPIH RPL26 FAM111B NCAPG SFPQ CACYBP THY1 KLRD1 CENPA RNF167 MAD2L2 ACAT2 CEP78 ATP5MK RACK1 SLC25A24 POLE3 ITGAL FLNA ALYREF CCDC82 FDPS CD7 MRPL57 ATAD2 PCNT CBX1 EIF3I GMNN HINT2 LMF2 CEP295 HMGB2 ATXN7L1 PSMD13 GLRX5 MRPL13 CENPL CD52 POLR1D MAGOH FEN1 HTATSF1 CAPZA1 NIBAN1 MSH2 PAGR1 CD247 VDAC3 SACS MCOLN2 LNPK COA3 PTPN4 SPCS3 TOX PPP1CC SUGP2 TMSB10 GLIPR2 MAGOHB PTPN22 CTPS1 TMUB1 DPY30 YWHAQ RPS21 MOB2 DONSON ADD3 RACGAP1 BANF1 COX7B RPL15 P4HB IDH2 CISD3 TRIOBP IFI6 CCNE2 CHST12 ELOB PTPRCAP UBE2I ZNF706 NUCB2 NDUFA2 GINS4 MXD3 MRPS15 TRIM28 LRIG1 HSPE1 DRC8 RPS5 NDUFAB1 HACE1 CCNA2 ADRM1 CALM1 UBE2T RAD51C NDUFC1 RHOC H2AZ1 GLMN SEPHS1 CKAP5 RNF168 APOBEC3G CD8B EZR DDIT3 SSNA1 SLC29A1 SDF2L1 CFL1 OSTC POLD3 FANCA LSM4 PSMB9 GRK6 NSD2 ELOC RPS3 LFNG TROAP CIAO2B BORA CDKN3 TOMM22 MZT1 RPL18 SEC61G SH2D1A ZWILCH RPL39 H2AC20 MCM6 SPCS2 NET1 PLAAT4 CENPP EEIG2 UBAP2 H2BC9 MIS18A BUB1B SET DDT EBP SNRPB HMGB1 FNTA TMEM181 ARHGDIB GZMM POLD2 ADORA2B UTRN GET3 RTN3 RBX1 BSG RPS18 GPR174 HAUS4 SRPK1 KNSTRN SMC2 LIG1 SPC24 CHAF1A IFT80 FIBP NDUFB7 ARPC1B ELP4 TMEM59 HNRNPR BCL2L12 CBLB CENPT NAP1L1 COX6C CDC25B TBC1D31 WDR1 MANF SRSF10 POLE CDCA5 SRM ACOT7 COX5A PMVK E2F3 DDB2 H2BC11 RPS29 ATXN1 DNMT1 LMNB1 PFN1 ATP5F1C USP1 KIF2A GUK1 RALY TNIK PET100 CCDC69 PTBP1 SKAP1 PSMA5 MCM8 CDKN2D ARL4C HACD3 UCP2 PI4K2B S100A4 CEP20 ATP5PO RANBP1 CD226 HNRNPUL2 KARS1 SASS6 ERGIC2 PSMB1 SAP18 PARPBP MYL12A RASSF1 FOXM1 RPS4Y1 HNRNPM TP63 MTFP1 HDGF FNBP1 ATP5MF CKAP2L RPL38 FANCM UFD1 E2F1 RPL8 RBM17 SLC25A5 RPS4X BARD1 PLP2 GAPDH HMGA1 NARS1 CYFIP2 GSDMD BRD8 TAF10 POLE2 PITPNC1 MRPL23 CASP12 KIF23 POLA2 SPECC1L RPL37 PAFAH1B3 DSN1 DAZAP1 TIPIN RPL13 MELK DDX11 ARF6 ATOX1 BLOC1S1 ANKRD28 RECQL HNRNPA2B1 UBE2C SSRP1 SNRNP25 RARRES2 CCDC150 ITM2A TPM3 LMNB2 RPL19 LAMP3 ATP5MC1 CDC20 CTDSPL2 ECT2 GZMK POLR2I USP44 HDAC1 AHI1 SREK1IP1 KHDRBS1 RAC2 GMCL1 SPDL1 S1PR4 ZHX2 MCM10 ESYT1 TPRKB LIN54 TCF19 TBX21 PSMB10 SNRPA1 FKBP2 WEE1 NDUFA7 ATP5IF1 MRPS18C SAMTOR AIDA ATP23 CYTIP PSMD8 SNTB1 UBE2L3 MIF HSPD1 TRA2B MYL6 GOLIM4 TMSB4X TRAPPC6A UBB TFAM RPL14 LAGE3 SMC6 TAP1 NRM SLIRP ESD KCNAB2 SMC1A NDUFB11 RGS9 MRPL41 ATP5MC3 FKBP3 RPS28 CNN2 CENPK SSB UQCRC1 CCDC88C PSTPIP1 ITGB1BP1 KLRF1 UPF3A CRYBG1 ARF5 BUD31 RAP1GDS1 COA1 GPX4 MRPL51 GLE1 CD3E SEPTIN6 NDUFA11 VRK1 NHP2 ACP1 RAD54L RTRAF UBL5 EMP3 ACTN4 CDC45 ARHGEF1 DNAJC9 SPC25 RAD51AP1 NEDD8 NCAPG2 SYTL2 STARD3NL MADD BOLA2B GMFG BCL11B FAM107B IER3IP1 PSME1 TXK RBM15 TUBA1B NEIL3 TPM4 SMDT1 PRIM2 CDC7 LMO4 SCAPER REEP4 PCLAF ABRACL CEP55 KIF14 NUP210 RBL1 TMEM154 SRSF4 RBM8A HPSE CIT SLF1 TAGLN2 COXFA4 STIL ACAP1 ERCC6L UHRF1 POLQ MCM4 SAE1 SRSF3 DAD1 BOLA3 CDK19 RHOA ATP5MJ ISG20 DEPDC1B CCT7 RNASEH2B NLRC5 SEPHS2 ACTG1 CKS2 CLN6 SSR2 CUTA RAB27A PRMT2 ANAPC13 RNPEPL1 MZT2B PTPRC CAPN2 RPL21 ALMS1 POLR2F MYO1G HCST ZDHHC12 ZGRF1 ARL2 RPA1 HSPA8 TRMT112 ETS1 LAT SEPTIN1 SNRPG RPLP1 RPL5 RAD18 CYC1 ACYP1 VIM RFWD3 TEX30 TMEM160 DRAP1 PSIP1 PDAP1 PAXX TOP2A EMC9 CDCA8 PRSS57 POLR2L STIM1 KIAA0040 HNRNPF POLR2J PHACTR4 CDC6 NUCKS1 ETFB NEDD1 NFKBIB PLGRKT PSMB8 RPL12 GPRIN3 CAST MRPL11 SGO2 PCBP2 LRR1 E2F7 LSM3 EIF3F ARAP2 SNU13 CKS1B NTAN1 DDHD1 CLEC2B CHN2 CDK4 LDHA DYNLT1 PLK1 CDCA3 H1-3 PSMA4 IRF3 NAPA ABLIM1 RASGRP1 PGK1 LRRFIP1 KPNA2 ASF1B ANAPC15 LYST LSM2 SFMBT1 REV3L CCDC167 IPO9 KIF4A SF3B6 RPS10 NDUFA6 NUP107 DESI2 AVEN RNASEH2A GZMH TTK SMCHD1 HNRNPA1 CAPG NCAPH GABPB1 SYNE1 GRK5 UQCC3 NUDT1 RBMX TPR SERBP1 CCT3 ARPC5 EIF5A NONO ANKRD39 MYH9 CD2 SYNE2 SNRK CEP85 S100A11 RNPS1 LRRC42 ZNHIT1 GIMAP7 TMEM258 HIRIP3 ITGA4 MYBL2 GLCCI1 PFKP XRCC6 ARHGEF3 ARHGEF39 SMCO4 BBS7 RPLP0 USP37 SUN2 CD44 FAS GNLY PKMYT1 ABCF1 SNRPA SERPINB1 RPS2 H2AX DBF4 CEP152 TUBG1 ARL6IP6 PRKDC PARP8 DCTPP1 SRSF7 CEP128 APOBEC3B NOP56 SLC20A1 POLR2K CPAP HJURP CDK5RAP2 CENPN CCL5 RPS15 RPL34 SUMO3 TSPAN32 RPS9 RPL10A RPL13A RPL9 CDT1 UBE2S HAUS6 PRC1 PSMA2 ATP10A H2AC7 RASGRP2 RPN2 NDUFS8 CALM3 CDC14A KIAA0586 RPLP2 NUP37 CDKN2C POLR1H CENPM TOMM6 ASF1A GTF3C1 BICDL1 POLH APRT COX19 VBP1 BRD7 MPC2 RAD21 UBALD2 CASP8 RPL24 ABHD3 PPM1G RGCC GALNT3 SARNP TPI1 CNTROB CEP112 BAX MND1 MCM5 ABHD17A GLUD1 CNIH4 RPL7 SYTL3 KIF22 RPL22L1 UXT NDUFAF8 CENPO CALM2 ILF3 KIF24 CAMK4 MCTP2 U2AF1 ATP5PD NDUFA3 IQGAP2 CD3G SGO1 KLRK1 PDZD11 THEMIS FANCI FABP5 SLA2 RFC1 TLE5 ANAPC11 UBA52 CENPE PSMB3 PHACTR2 GTSE1 POLE4 RAB8B RAB4A RAD54B NEDD4 MSN PHF5A SUMO2 LARP7 MRPS16 NPM1 CEP57L1 SUB1 TMEM71 HNRNPA3 RPL11 CBX3 RAD23A HAX1 RPL30 ATAD5 PRDX3 MAZ HOPX CEP192 EDF1 RPS14 AURKB HAUS8 ADSS2 STRN TNRC6C KNTC1 ANXA2 CCP110 H1-5 RPL27 HELLS CCDC34 SUPT16H KIF20B RPL7A CLEC2D NDUFB6 TMA7 ZFP91 RPA3 SMC4 RPS12 DSCC1 EEF1AKMT2 DDX46 CCNB1 LGALS3 N4BP1 NAT1 SSR4 DBI HS2ST1 COPS9 RPS20 CMAS CCDC18 PIN1 PGP AIP PRKCQ SKA1 CD59 BTF3 APOL2 NKG7 SSBP4 IL2RG ZWINT NOP53 MRPS25 HNRNPUL1 EXO1 CLSPN ASPM CDK2AP2 APBB2 COX8A PHPT1 TUBB4B TPST2 HMGXB4 TRAPPC4 MTFR2 MCM7 TFDP1 RPS7 PRR11 IQGAP1 FANCL TENT5C ITGB3BP TMTC2 RPL32 PRIM1 DTL KIFC1 DNA2 NDUFAF3 BRIP1 PRR5 CMC2 OPTN CHEK2 IRF1 YWHAB RHEB SUZ12 RHNO1 KPNB1
Column: ppat.1012168.s006.xlsx-Cluster_9-gene

Genes (316): RPSA ARF1 EIF4G2 RPS12 RPL10 SNRPB PTPRCAP RPS8 LYST FXYD5 TOMM20 RPS14 RPL7 DYNLL1 RPS5 PFDN5 CD69 SEPTIN7 MSN GZMA DDX46 RPS18 RPL14 ACTG1 RPL30 RPS4X NDUFB9 SSR2 CD44 TRAF3IP3 CAMK4 LCP1 PKM RPL7A BTF3 SRP14 SRSF4 ITGAL RPS20 RPS10 RAC2 CD52 SMC4 LRRFIP1 CORO1A CST7 S100A11 RPS16 RACK1 CD3D ANXA2 DYNLRB1 HP1BP3 GNLY MAP2K2 HCST EIF3F RPL15 UTRN PSMB7 OAZ1 RHEB TNIK ZC3HAV1 PRF1 ISG20 RPL19 PRKCQ GZMB ATP5F1E COX6C PSME1 RPL10A ANXA1 RIPOR2 SERP1 HOPX ARPC1B SUMO2 EIF3K NUCLEOLIN RPL13A RPS23 CCND3 H1-10 GIMAP7 RAP1B GPX4 HMGB2 GZMK ATP5PO BZW1 EZR TRIR GMFG S100A4 SEC61B EEF1D RPL22 ARHGDIB PPP2R5C CALM1 HNRNPD ATP5MC2 RPL22L1 EID1 PFN1 MYL12B TGFBR3 SH3BGRL3 RPL18 CCT3 ATP5F1D EIF3E RPL28 CD247 SRI RPS21 TXN ATXN1 CAST RPL32 RPS2 FNBP1 UBL5 FYN ID2 CLEC2B PPP1CA RPL41 RPS19 RPLP1 COXFA4 HNRNPF ANP32B CLEC2D IFI27 ARPC5 PSMB9 RAN COX7B DBI PCBP1 RPL27A ATP5MG GLIPR2 HMGB1 NACA TMSB10 COX6B1 RPL13 RPLP2 RBM3 UBXN1 PITPNC1 DAZAP2 DDX39A GNG2 DIAPH1 CFL1 SERPINB1 PSMB1 NKG7 UBA52 PTMA SUB1 PRKCH SKP1 ABRACL TMSB4X SELENOW UBE2D2 RPL4 COX4I1 MRPL51 MAPK1 EIF3A PSMB8 PSMA7 CSDE1 MYL12A ENO1 HINT1 S100A10 MTPN RBX1 ATP5PF RNASEH2B RPS9 MYL6 LSM4 RPL5 LSP1 ETS1 FLNA RPL37A DDOST EDF1 RPL12 UBB FAU RPS3 H2AJ TUBA1B XRCC6 UQCRH HSP90AA1 U2AF1 IQGAP2 PSME2 RPL27 GZMH YWHAB RPA3 LGALS3 CRIP1 RPL35A RPS24 RPS15 PTPRC ADORA2B RASA2 NDUFB2 UCP2 RABGAP1L HNRNPM XRN2 CBLB CCL5 SERBP1 EEF2 KHDRBS1 RPL3 JTB TLK1 NME2 HNRNPA2B1 VDAC2 EMP3 CD48 SLC25A5 H1-3 BST2 ATP5MJ ARL4C RPL8 ABLIM1 GAPDH SLCO3A1 LCK TPM3 STMN1 CD3G SLC25A3 HSP90AB1 ITGA4 YBX1 SET PLAC8 ARPC2 DENND1B B2M TPT1 VIM ITK RALY TUBB ARPC5L RAP1GAP2 ARPC3 SSB SMCHD1 PRKDC RPL9 RPL35 PTP4A2 FKBP1A GIMAP1 H2AZ1 PTPN1 GSTP1 EEF1B2 FIS1 NUCKS1 SMDT1 DEK RPS7 RPL36 DNAJC1 RORA MICOS10 COTL1 STK17A SSR4 EIF3H POMP EEF1G RPS4Y1 BCL11B LDHA GNB2 NDUFC2 SRSF9 RPL24 TAGLN2 HNRNPA1 TPI1 HSPA8 WDR83OS NEDD8 CD47 RPL21 SKAP1 NEDD9 RPL6 RPLP0
Column: ppat.1012168.s006.xlsx-Cluster_10-gene

Genes (242): DRC8 TMEM176A RPL7 RPS2 MCL1 TSC22D3 IL3RA RPL27A RPS12 CARMIL1 RUBCNL CYB5A TBC1D8 IFI44L SHTN1 PLEK RUNX2 SRSF5 B2M KDM6B GK CD37 ZDHHC17 FOXRED1 CD164 ARHGAP24 EIF2AK3 AIM2 SCIN ERICH1 RPS17 RNF122 SOX4 CD163 MTHFD2 KBTBD8 RPL37A KLF4 RPL35 GLA HAVCR2 CEBPD SRGN FCGR1A AP1S2 HIVEP1 IRF9 RPSA APOE MGAT1 C1QC IRF8 HERPUD1 LPGAT1 ATP13A2 NME2 CCK H2AJ BTG2 CPOX IGF1 MAP3K8 CLEC4A SUB1 PTPN1 RPS20 TLR2 ZNRF2 FTH1 RPL22L1 PEAK1 CD300A CCDC12 RPS8 CSRNP2 TCF4 TNFAIP3 CD5L C1QTNF3 UGCG CITED2 RPL9 NAGK PIK3IP1 TLR1 LAP3 DERL3 ATP5MC2 TSPAN3 XBP1 PRCP FMNL2 RPL26 EGR3 OLR1 IFNGR1 RASA4B SARAF SPCS1 NGLY1 NCF4 ARRDC3 C3 GNA13 RPS11 PHB1 PRXL2A RPL10 CIMAP1B GAB1 DUSP1 ZFP36L1 RPS27 TNF GAS6 RPLP0 IL10RA SELENOS CARD16 JUNB KLF2 HPS5 GRAMD1B TAF15 DDX5 ST3GAL6 H1-3 DST VAMP8 PLA2G4A PPP1R10 MTMR9 NR4A1 CASP7 LARGE1 EEF1A1 ACTB RPL17 CTSC C1QA ARF4 BCL6 KCTD12 CCDC186 GADD45B RPL32 LGMN BHLHE41 SLC39A10 CSF1R SERPINF1 PLEKHO1 PPP1R14B SUSD1 SNX9 GLUL H1-10 DHRS7 TAMALIN DDIT3 NPC2 C3AR1 MARCHF1 IFNAR2 MPC2 TAGLN2 IFI27 TMEM158 MXD4 C9orf72 GNA15 NR4A3 RGS2 CREM KLF6 MX1 CCDC88A OTUD1 DRAM2 IRF2BP2 TXN TNFSF13 TGFBR2 MGAT4A FGD2 RPL15 BST2 CTSZ CCL5 UNC93B1 HERC5 EEF1G EIF1 PROS1 TMEM150C H2BC12 CERS6 TEX2 CCDC50 RHOB H2AC20 RILPL2 CIRBP PMAIP1 PLAC8 NUCB2 ZFP36 CD74 NFKBIA CD83 CCL4L1 NR4A2 C1QB RBMS3 IFI44 MAPKAPK2 RPL23 MYADM ADORA2B TIPE3 CCL3 UBE2J1 HSBP1 MX2 SEC61B IFNAR1 RGS1 RASGEF1B IER2 TPM4 ATF3 AKT3 NCF1 IFI6 RPL14 H3C15 CUX2 JUN SAT1 SQSTM1 CDH20 SLC25A29
Column: ppat.1012168.s006.xlsx-Cluster_11-gene

Genes (203): ACTN4 SLC12A6 CNOT2 CRIP1 RALGPS2 LARGE1 SP100 KMT2A TMEM131L STK17A EEF2 ARHGAP24 ZC3HAV1 AGO2 NBEA ZCCHC7 ANKRD44 TAGLN2 ANKRD11 GPHN ERGIC1 RPS20 RPLP1 TBL1X NLRC5 BANK1 STT3B PHACTR2 RFTN1 ETS1 ITPR1 TXNDC11 RABGAP1L PLEKHG1 RASSF3 RACK1 FRYL SLC38A1 ITGA4 TMEM131 JARID2 RPS3 ESYT2 SNRK SYNE2 SWAP70 AHCYL2 FNBP1 SPTBN1 PXK MBNL2 SYNE1 PPP3CC GAB1 PPP1R16B IMMP2L DGKD FCRL1 FYN PDE7A MAN1A2 UBE2J1 PALM2AKAP2 SOX5 SMYD3 CCDC50 ADAM19 EIF2AK3 DIPK1A TMEM154 ANKRD28 VOPP1 SLC2A3 NFAT5 SPAG9 FCMR OSBPL8 ARID5B CBLB USP36 PTPN1 BCL2 STK39 ARHGEF18 CCDC88C ADD3 XYLT1 LIMD1 EZR HIP1 CD5L GRK3 AKT3 JAZF1 CYTH1 MAP3K1 PLEKHA2 PSPC1 GPR183 RAB8B EIF4G2 HIVEP2 NME2 KDM4B RUFY3 MSI2 FOXO1 NCOA3 BORCS5 SMC6 IQCB1 RPS5 AFF3 ZHX2 ARHGAP26 EBF1 EAF2 ARID1B SYK IKZF3 SMG6 SH3BP5 RPS17 LIMS1 TSC22D1 PPP2R5C PTEN KIF13A TRPS1 VIM FUT8 ABLIM1 KIAA0040 ISG20 NEDD4L RASA2 HIVEP1 ANTXR2 GRK5 TNFAIP8 CYTIP RPL13A RORA PAG1 RBMS3 CD47 CLIC4 TOP2B RPL10A CD38 PARD3 RRAS2 MYCBP2 SNX25 FOXP1 FAM107B KCNQ5 VPS13B GMDS PIP5K1B MYO5A TRAF3 DENND4A MS4A1 RIPOR2 IQSEC1 CSNK1G3 CD74 WDFY4 ZEB1 CYFIP2 SMCHD1 TOX AOPEP ANO6 TCF4 LPGAT1 ATP2A3 BACH2 SEPTIN6 SEPTIN7 REV3L UTRN SMIM14 DST RPS8 USP34 OGA CCND3 ASAP1 CDKAL1 RAPGEF2 SLC12A2 SRPK2 IQGAP2 AHNAK UBR5 APBB2 ATXN1 TENT5C CLINT1 SEL1L3 KDM4C
Column: ppat.1012168.s006.xlsx-Cluster_12-gene

Genes (106): ZNF638 FAM107B SERBP1 TGOLN2 KLF2 WDFY4 RER1 CORO7 CCNH ATP1B3 CLTC ZC3H13 AKR1A1 PRRC2B HIPK2 RGL1 KCTD12 IPMK MTPN SNX6 SNRNP70 TSPO EIF3A HPS3 DSTN CD164 CITED2 TSC22D3 CUL5 MTMR3 NDUFC2 UBE2R2 DDX39A WWC2 ASAH1 TIPE3 WDR33 PMAIP1 KLF4 SQSTM1 RGS1 SRSF9 FDX1 ETNK1 BTG2 SMAP2 CD163 GADD45B BID MGST2 H2AZ1 VDAC2 CD2AP YPEL3 CANX CD5L GTF2B PPP1R15A EVI5 SMARCA5 SAT1 PTTG1IP LILRB1 TPI1 MTHFD2 IRAK3 SNX5 CARD16 DAZAP2 IL10RB HNRNPH3 CDV3 UBR5 SENP5 PANK2 STX16 BST2 PDCD6IP VMP1 FKBP15 PLEK HEXA RALGAPA2 PSME4 BSG RHEB ATF4 ST3GAL6 PLA2G4A DYNLRB1 PTP4A2 MCL1 SWAP70 RLF FTO NUMA1 PAPOLA PCBP1 IL10RA RASGEF1B GSAP CD83 PTPN1 MXD4 ANP32B SLC25A5
Column: ppat.1012168.s006.xlsx-Cluster_13-gene

Genes (78): SERPINF1 SNX5 EIF4G2 LPAR6 DPP7 PLCB2 RBMX ZFP36L1 TPI1 BID IDH1 ATF4 GPX4 MAP4 RPS6KA1 RBM5 KIF5B PYCARD SCAMP2 SMARCA5 FUS CARD16 NRROS PCYOX1 LST1 OGT HIPK2 VAV1 SLC6A6 SIRPA TMEM87A CSNK1G1 BATF3 DARS1 SAMHD1 MACROH2A1 UBXN1 PAPOLA ARHGAP4 CBL CKLF FKBP15 PKN1 CTSH NME3 VDAC2 GNS RER1 CUL5 TSPO LMBRD1 TRIM38 NAGK EDF1 STX16 SP140L LAT2 PTPRM GSAP GNB2 PTPN6 MBOAT7 LRP1 NCOR2 MNDA EPS15 LENG8 MCF2L CLTC HTRA1 M6PR TCIRG1 UBXN4 PHC2 SEPTIN2 CTBP2 LTC4S SNRNP70
Column: ppat.1012168.s006.xlsx-Cluster_14-gene

Genes (898): HSPH1 EPN2 MRPS6 GIMAP7 RAPGEF2 MVB12A ITM2B HMGN3 ANKRD44 RUFY1 RASL10A CPNE5 RRBP1 DOCK2 DENR AGO2 MAN1A1 ABCD4 FNIP1 KIF5B QTMAN WIPF1 FCHSD2 NIN TMF1 STK10 GRK4 SAMTOR EIF4A2 JTB SRSF5 KPNA5 UBL3 SYNJ1 JARID2 OTUD1 CX3CR1 BHLHE41 CD37 EEF1G TMCC1 PLAAT3 DLD PLCG2 GSTP1 ENPEP RTCB PNISR CPOX SND1 AZIN1 ASXL2 STK24 RPL22L1 CD83 CREBBP SMIM7 SCCPDH RPL26 RPL15 IFI16 LYVE1 COTL1 TRERF1 GAS6 ERBIN FARP2 SAP18 RGS10 CARMIL1 VDAC3 ZNF710 GAB2 KCMF1 TRIM38 ARHGAP22 MX1 UBE2I TXN2 BCAP29 PRKCB ARRB1 YTHDF3 SAT1 ZSWIM6 UBE2R2 TRAPPC3 TCF12 EXOSC8 BIN1 RPL36 ATL3 RPL13 TMEM243 TERF1 RPL29 RNF130 GON7 UMAD1 HMGN1 HMGA2 RBM41 FAM193A ACTR2 ZRANB1 PKDCC NEDD9 CALCRL FANCE MRPL27 RPL21 CEP170 TAOK3 RPL3 MDGA2 ARHGAP15 SF3B5 CLSTN1 ZRANB2 TMEM115 NRP1 TFEC SMURF1 PIK3R1 ARHGAP45 NAP1L4 MAPRE1 TBL1X ZFP36 SVBP EHMT1 SETD7 FAU CTSD ITGA9 UPF2 EEF1A1 INPP5D PADI2 ZDHHC14 ZCCHC7 UVRAG SORL1 CACNA1A TMEM150C CPEB2 SLC43A2 RASGEF1C HS3ST1 DENND4A PALD1 PDS5B IFI6 FMN1 TBL1XR1 C1QC INSYN2B ARRDC3 CREG1 ASTN1 RPL41 CPEB4 FDPS HINT1 MAD1L1 SPSB3 CEPT1 HEATR3 KMT2C CBL TOMM20 TSPAN7 TTC14 RPS7 PPP6R3 CTBS TEX264 TFDP2 GDI2 TBC1D22A KCNQ3 MS4A7 GIMAP4 STAB1 IL18 PPP3CA PREX1 DIAPH2 RPL28 POLR2L ATP6V0E1 RAB8B TAF1D RPS27 ANKS1A RPS19 EDF1 LPP SMPD1 EIF2S2 RPL7 TBC1D9 CAP1 RPL23 RNF149 HMGCS1 PITPNA P2RY13 SELENOW SQSTM1 COP1 CIAO2B MYO15B TIPE3 TPT1 ZFAND3 KIF13B BIRC7 TBCB RAB2A RNASET2 MSN DOCK8 RPS26 ATP6V0B SFMBT2 PTPRE RAPGEF1 ADGRG5 RPL12 SMURF2 ENOPH1 CEP350 TM7SF3 FBXO11 GMDS ZNF618 SON MYC RNF38 NOL7 TMEM176A TMA7 IFNGR1 MAGED2 SAT2 PSMB7 RPS12 CEBPD RNFT1 MLEC GNAQ UNC50 PRMT2 MTSS1 RPL32 FAM53B CAPZB TLR1 ARF6 SNX13 SRGAP2 NFKBIA FARS2 SRGN ABCC1 CLK1 CDKN1C IFNAR2 TAP1 CFAP92 MZT2B ABR SNTG2 ZFAND2B KIDINS220 HIPK1 CARD16 KCNQ1 CYRIA NDEL1 SREK1IP1 RAB10 SMG7 GMFB ARHGAP12 PRKCH ANKRD17 TRMT10C RPS15 IER3 TMCC3 ARID1B CMKLR1 GSK3B WDSUB1 BLTP3B CMPK2 BATF3 RAP1GAP2 TANGO6 SOBP RPS23 NOL4L NME3 RPL24 ABHD12 PFN1 LCOR UQCRH EEF1D PAPPA ZNF414 CALR WDFY3 RO60 SERF2 APOE PABPC1 MYADM SCN1B MGST2 DRAM2 KDM3A SLIRP IFI27L2 DOCK10 TANC1 SLC25A37 NCF4 RPRD2 NAV2 WASF2 ABI1 C5AR1 CCL3 LOXHD1 KANSL1 ADAM28 PELI1 RABAC1 SPRY1 MAP3K3 FAM120A MXD4 COBL TTYH2 DAP COMT BCL7C ATP5F1D TRMT10B RBM33 CTSC LAGE3 MBNL1 DDHD1 ETF1 KDM7A RPL9 EIF1 XPR1 MGAT5 MPC2 FNDC3B PTPN9 ACP1 THAP7 INTU TPD52 FRYL DDT TLR9 STAG1 COQ7 ERV3-1 CABLES1 STXBP3 PSPH FGD4 BPTF PTMA RNGTT DENND3 LPAR6 TSEN54 TRIM22 RPL6 CENPX ZFPM1 ATP5MC2 ORMDL1 RPS4Y1 GCN1 CMIP CAB39 SNX22 RASSF3 ACSS1 LRPPRC LHFPL2 ITSN2 B2M TMEM35B RPS3 PDCD7 SERPINF1 SRSF11 RPS21 CIMAP1B ERICH1 CYFIP1 RREB1 FNDC3A RPS20 TUT7 CTSF TBC1D1 KDM6A IFI27 NF1 ZFP36L1 EEF1B2 PNN IFI44L BCAR3 ATP6V1E1 CUX1 VPS25 HIBADH FKBP4 SMDT1 IFI44 UBA52 CAMK1D SLC33A1 PLCL1 H2BC11 CCL5 EXT1 SKI DISC1 ATP2A2 KCNIP1 VEGFB TG UPK3A NDUFS2 ARMH3 RAF1 BCL2 CTSL VCPIP1 LPL CASP5 NT5DC1 RYBP BNC2 VAMP8 MBP H1-3 AP3B1 SCYL3 RAB24 FSCN1 DYRK1A NCOR1 ELOVL5 MAPKAPK2 MYH9 WNK1 FAM89A RPL11 ATP2C1 RPS4X VCL ZNF148 SSBP1 CSGALNACT1 SLC8A1 WDFY4 CHCHD2 RPL27A FLI1 NUMB MIDN MRPL51 RALY SNX29 SYNDIG1 DNM3 PIK3AP1 BRD4 DPYSL2 RPL22 MSI2 CISD2 NAP1L1 TM2D3 RNF7 CSNK1G3 CIRBP FUS PAN3 AIM2 HSPA5 PDIA3 NMRAL1 HSBP1 ARHGAP24 IFI30 ABCC4 DENND1A RPL10 SSBP4 GABRA3 LACTB2 RTTN TMEM187 SUSD6 PHF21A ADPRM KLF13 SLC1A3 CARD19 PHLPP1 SDCCAG8 HERC1 DCXR HACD1 RP9 RPS5 SSH2 TMED3 SARAF FDFT1 RACK1 DPF2 NOAZFP APOC1 LATS1 FTH1 OSM PIK3IP1 RPL34 RPS10 EBI3 PPAN NSMCE3 VPS26A CITED2 NUB1 XYLT1 PDCD1LG2 GOLT1B RPL38 COPS9 ETFB VPS13B FTL RPL35A SLC2A11 SIPA1L3 PRIMPOL RPL14 IER2 ST3GAL6 TOMM7 PRKCD HHEX PHACTR4 RERE LPIN2 SALL1 QKI EFCC1 RPS19BP1 DDX5 KCNK13 CD46 RNF19B RUBCNL IMP3 ITGB5 RPL7A RPS18 SOCS5 DNAJC17 GALNS DIAPH1 PFDN5 MRPL38 LARP1B AKAP13 VMO1 PLA2G4A R3HDM2 BRK1 PTPRJ QRICH1 PLD3 CDC42 MAML3 RPL37A BAX GFER SREBF2 RPS25 H2AC6 MRC1 SMIM35 VPS28 IQCN ETV6 GRAMD1B MCRIP1 RNASE6 CD69 NOP10 NIPBL DLG1 CTTNBP2 ARHGAP30 FOLR2 DUSP1 USP22 TLR2 EXOSC6 TAF3 SEC11C ARB2A USP15 SKIC8 SLMAP AFF1 BTBD9 ZNF428 OSBPL11 ATP5F1E RPL35 HSP90B1 RBM47 RPL18 MSR1 PACSIN2 MVB12B MCL1 SEC31A RBMS3 MRPS16 TMSB4X PSMA4 WAC CHCHD10 TRIO TSC22D2 RNMT TIPARP MYCBP2 ZNF609 BTG2 MED13L MAP3K9 MPEG1 FDX1 NOTCH2 INPP4B SQLE PI4K2A RPL30 MYO1E CD4 PTPRM VAV1 RPL27 SERTAD2 ITPR2 RWDD3 CD52 IL7R FBXW7 MARCKS MNDA OST4 BAIAP2 ANKH FAM149A SLC36A4 ISCU ACSL1 RPS28 ADORA2B NACA SDK1 KIN TRADD UGGT1 RPL17 CITED4 GNB1 NSA2 FCHO2 EIF2AK2 ATP1B3 CHST11 MTMR9 RAB11FIP2 RPS16 EGFL6 ARGLU1 SOS1 RPS9 RPL37 HCK SMCHD1 POLR2I EML4 SCPEP1 PIK3R5 SMARCA2 RPL36AL CD48 SIPA1L1 POFUT4 NAGA GALNT1 RPL19 H2AJ TNRC18 OXSR1 ACTR3 TMEM128 RFX3 ARFIP1 CKLF CHCHD7 MAP1LC3A PIP4K2A MFGE8 POU2F1 COMMD10 CAPRIN1 ADK LDLR TSC22D3 ELMO1 RPS2 MYDGF RASGRP3 CD5L PLXNA2 RGS2 AMN1 SRSF2 PSAP XPO1 AUTS2 MSMO1 HPS3 PRKCE FRMD4B MAP2 USP9X HSPA1A TCF20 BST2 ANGEL2 RPS15A RAP1B CDKAL1 ZNF614 RPS29 CLASP1 TNKS PRKCA STX11 BCO2 SLC39A6 SLC3A2 KLF2 STARD3NL RIN3 SCAMP2 BAZ2B LRRC8D PPP1R35 RABEPK POLG2 EP300 ARL4C RCOR1 VAMP5 PSMC5 ATXN2 SS18L2 PPM1D RBPMS NPC1 PSTPIP2 ARL15 SLC7A8 BLOC1S6 USP36 SP110 AASS SLC11A1 ANAPC7 COMMD6 KLF12 TBC1D5 ITGB2 KLF6 TOP1 MERTK RPLP0 SH3RF3 SIK3 SUSD4 DYM DNM2 SLC46A3 DDRGK1 ETNK1 ATG12 BLNK IRF9 DENND6A TLR4 KIF1B FAM53C ALG13 MINK1 NDUFA3 PPP1R12A ANKRD11 BRI3 HOOK3 THADA C1QB ASAP1 RPL13A CPEB3 SIK1 TIAL1 ASH1L LILRA3 LSM5 ATP5MJ CASP7 ACAP2 LYN LUC7L3 GIMAP1 YPEL3 SNRNP70 SMARCA1 ZNF516 CDYL NCOA2 CRY2 DR1 HERC5 MAP3K5 IDH3B HNRNPU ATP5IF1 MAP4 SPINT1 ALG8 MCF2L EIF3A ATXN7 PLD5 CLDND1 APRT TOR1A GIMAP6 PDK4 ARL6IP4 RGS1 VAV3 SSH1 PPARD RPS13 GADD45B LENG8 APP EPSTI1 NME2 UBR5 CNFN MEF2A RPSA AZIN2 C1QA PECAM1 PIK3C2A PRDM2
Column: ppat.1012168.s007.xlsx-SIV_vs_SIV-_contrl_animals-Unnamed_0; ppat.1012168.s007.xlsx-SIV_vs_SIV-_contrl_animals-gene

Genes (158): PIK3R5 FCHO2 QKI EPS15 IPCEF1 MAP2 ARRDC3 RP9 MAN1A1 CTSD PMAIP1 TIPE3 SS18L2 SCMH1 SRSF3 RASGEF1C ITGAM PIK3R1 BPTF INIP LRP11 THAP7 MNDA TCF12 CCL4L1 MYCBP2 SMPD1 ERBIN CLEC12A LCP2 RTCB CITED4 USP9X CAB39 CD74 UBAC2 RTN1 PLD1 ST6GALNAC3 RPL38 PDS5B FKBP4 SERTAD1 TBC1D22A WAC KCMF1 CEP162 IDH3B GOLT1B TAP1 SCYL3 PRKCB RNF150 DOCK10 CARD16 DUSP1 TAF1D INPP5D ANAPC7 B2M SLIRP ITFG1 ASH1L EPN2 CD83 ITSN2 SLMAP MT1E DISC1 RBMS3 GOPC EEF1A1 FMN1 PELI1 MCRIP1 CD48 UBE2S CISD2 KIF5B MLEC FAM193A STXBP3 CALCR RFX3 FAM53C CBL ZCCHC7 VAV3 ABCB7 CD5L SPAST ITPR1 PLEKHH2 PON2 AMN1 KCNQ3 LPIN2 SNX29 GLIPR2 UVRAG DNM3 FCHSD2 NIPBL CCM2 FAU PTPRM NF1 FNBP1L FAM107B EXOC1 PPP3R1 AFF1 SSH2 PREX1 ZFAND2B ALDOA BNC2 SETD7 ARHGAP21 PALS1 ENOPH1 DNAJC17 SAMHD1 KLF4 CIMAP1B OXR1 TSC22D3 SMURF2 KLF2 EP300 NCOR1 SELENOW REEP3 ASTN1 RPL35 ARHGAP12 DIP2B BLTP1 NAV3 ARHGAP15 GAB2 GIMAP6 SLC2A13 IFI6 CD14 ARHGAP22 USP15 TBC1D5 ELMO1 IMP3 FTH1 CTBS MAPRE1 TLN2 ABR RNF38 CCL5 NFKBIZ
Column: ppat.1012168.s007.xlsx-SIV_vs_SIV-_Inf_animals-Unnamed_0; ppat.1012168.s007.xlsx-SIV_vs_SIV-_Inf_animals-gene

Paper: PMC11426456 (part 2 of 4)
